Gene lists read by software from the paper's tables and supplementary files (Rummagene). Names were converted to human gene symbols, whatever the organism studied; row order is not kept.

Genes (30): AKT1, BRAF, CXCL8, DUSP1, EGF, EGFR, HRAS, IL1B, IL6, JUN, KRAS, MAP2K1, MAP2K2, MAP2K3, MAP2K4, MAP2K6, MAP3K5, MAPK1, MAPK10, MAPK11, MAPK12, MAPK14, MAPK3, MAPK8, MAPKAPK2, PIK3CG, PTPN11, RAF1, TNF, TP53
Column: Table_4.XLS-Sheet1-Unnamed_1
Caption: in GeneCards. With the score cut-off > 16, we identified 30 genes for analysis (**Supplementary Table 4**)  Click here for additional data file

Genes (13): BRAF, HRAS, JUN, MAP2K2, MAP2K6, MAPK12, MAPK13, MAPK14, MAPK8, MAPKAPK2, PIK3CA, SPRED1, TP53
Column: fpsyt-13-1004945.nxml--Gene
Caption: only 3 hub genes exhibited the same expression trend, including TP53, MAPK8, and HRAS (**Table 2**)  DEGs identification from different clusters of MDDMAPK12MAPKAPK2MAPK8MAPK13MAPK14JUNMAP2K2TP53MAP2K6PIK3CASPRED1BRAFHRAS

Genes (19): BRAF, GRB2, HRAS, JUN, MAP2K2, MAP2K4, MAP2K6, MAPK12, MAPK13, MAPK14, MAPK7, MAPK8, MAPKAPK2, MAPKAPK5, PIK3CA, RAF1, SOS1, SPRED1, TP53
Column: Table_5.XLS-Supplemental_Table_5-Gene_Symbol
Caption: matrix and obtained a MAPK-associated gene expression profile with 19 rows and 138 columns (**Supplementary Table 5**)  Click here for additional data file

Paper: PMC9634261
